Source: Rummagene, which extracts columns of genes from supplementary tables. Genes are given as human symbols even where the study used another organism, and not in the table's order.

Genes (22): MSX2, MSX1, FOXC1, FOSL1, SNAI2, PRRX2, ZNF217, RUNX2, RUNX3, SOX4, TGIF1, HOXC4, HOXB8, ZIC1, SIX4, RUNX1, SMAD3, FOXD1, HOXA10, DLX2, TFAP2A, HOXB2
Column: NIHMS1838959-supplement-3.xlsx-All_autoregulated_TFs-Unnamed_1
Caption: was identified within its assigned SE in the three inducible model systems (Figure S2B; **Table S2**)

Genes (7): FOXC1, DLX2, TFAP2A, MSX1, HOXB8, PRRX2, MSX2
Column: NIHMS1838959-supplement-3.xlsx-All_autoregulated_TFs-Unnamed_2
Caption: was identified within its assigned SE in the three inducible model systems (Figure S2B; **Table S2**)

Genes (53): MSX2, MEIS2, RARA, ZIC2, SMAD3, MNT, HOXD8, ERF, FOSL1, HOXC4, PITX1, ZNF217, HOXB2, RUNX2, ZIC4, PBX1, KLF7, IRF1, SNAI2, TGIF1, HES1, HOXA2, GLIS1, MEF2D, JUNB, TCF7L2, NR2F2, DLX2, SOX18, GLIS2, MYC, CREB3, MAX, HIF1A, ETS1, FOXD1, NFIX, SOX12, FOXL1, CREB3L1, GLI2, TBX21, NR3C1, NFATC2, MAFK, CEBPB, FOXP1, RARG, SOX4, NR2F6, SREBF1, ZBTB7B, FOSL2
Column: NIHMS1838959-supplement-3.xlsx-All_autoregulated_TFs-Unnamed_3
Caption: was identified within its assigned SE in the three inducible model systems (Figure S2B; **Table S2**)

Genes (15): HOXC4, GLI2, ZNF217, RARG, SMAD3, FOSL1, SOX12, TGIF1, DLX2, FOXD1, HOXB2, MSX2, SNAI2, SOX4, RUNX2
Column: NIHMS1838959-supplement-3.xlsx-All_autoregulated_TFs-Unnamed_4
Caption: was identified within its assigned SE in the three inducible model systems (Figure S2B; **Table S2**)

Genes (72): INSM1, HIC1, KLF7, EBF1, ETV4, CREB3L1, KLF4, OSR1, MAFB, NFIB, RARB, MSX1, NFE2L1, CREB3L2, FOXD1, FLI1, BCL6, MNT, SNAI2, MITF, TCF7L2, TGIF1, ETV6, NR2F2, HOXB8, TFCP2L1, PBX1, JUNB, SNAI1, STAT5A, TFAP2C, SOX9, IRF1, HES1, ETS1, SMAD3, FOXL1, MSX2, NR3C1, HOXD8, DLX2, CEBPA, RUNX3, ELF3, ERF, GLIS3, RUNX2, HIF1A, POU2F2, NFATC2, ELK3, CDC5L, FOXD2, TEAD1, GLIS1, RARA, MAX, CEBPB, TBX21, MYC, HOXB2, JUN, RUNX1, ZNF217, HOXC10, FOSL1, MAFK, HOXA9, FOSL2, HOXC4, MEF2D, PITX1
Column: NIHMS1838959-supplement-3.xlsx-All_autoregulated_TFs-Unnamed_6
Caption: was identified within its assigned SE in the three inducible model systems (Figure S2B; **Table S2**)

Genes (21): SNAI2, HOXC10, FOXD2, CREB3L2, ETV4, RUNX3, RUNX1, FOXD1, MSX2, ZNF217, HOXB8, FOSL1, RUNX2, MSX1, DLX2, SMAD3, HOXC4, HOXB2, ELK3, SOX9, TGIF1
Column: NIHMS1838959-supplement-3.xlsx-All_autoregulated_TFs-Unnamed_7
Caption: was identified within its assigned SE in the three inducible model systems (Figure S2B; **Table S2**)

Genes (65): HOXA9, KLF7, GLIS3, HOXC4, MAFK, PBX1, NR3C1, SMAD3, CREB3L1, GLI2, HOXB2, SNAI2, RARB, RUNX2, IRF1, GLIS1, DLX2, FLI1, KLF4, PITX1, HOXD8, RUNX1, SREBF1, NR2F2, SOX9, HES1, CREB3L2, TEAD1, STAT5A, FOXL1, TFAP2C, NFATC2, MEF2D, TGIF1, MAFF, ELK4, RARG, HIF1A, NFE2L1, MNT, ETV4, FOSL1, NR2F1, ZNF217, ZBTB7B, CREB3, BCL6, ELK3, ERF, SNAI1, FOXO3, JUNB, ZIC1, ETV6, NFIX, RARA, ETS1, FOSL2, MSX2, MYC, HIC1, JUN, SP1, MITF, HOXD13
Column: NIHMS1838959-supplement-3.xlsx-All_autoregulated_TFs-Unnamed_9
Caption: was identified within its assigned SE in the three inducible model systems (Figure S2B; **Table S2**)

Genes (19): SMAD3, MSX2, CREB3L2, RUNX2, SNAI2, ZIC1, ETV4, RARG, DLX2, SOX9, ELK3, ZNF217, HOXC4, GLI2, HOXB2, TGIF1, FOSL1, HOXD13, RUNX1
Column: NIHMS1838959-supplement-3.xlsx-All_autoregulated_TFs-Unnamed_10
Caption: was identified within its assigned SE in the three inducible model systems (Figure S2B; **Table S2**)

Genes (68): DLX1, NR2F2, EGR3, TCF7L2, TGIF1, HOXA2, GLIS1, SOX9, MEF2D, FOSL2, TFEB, MNT, IRF1, NKX3-1, HIC1, HOXC10, MEIS2, ALX4, JUNB, CREB3L1, HOXA9, ZBTB7B, DLX2, ELF5, TFAP2C, NFIX, NR3C1, ZNF217, RARA, ETV4, HOXC4, GLI3, SMAD3, HOXA11, SOX4, RUNX2, ETS2, BHLHE41, ELK3, HES1, FOSL1, PBX1, TFAP2A, POU2F2, FOXC2, ERG, CDC5L, ETS1, LHX1, NFE2L1, NR2E3, HOXD11, TBX21, KLF7, HOXA10, BMAL1, HIF1A, HOXB8, MAFK, GLIS3, FLI1, HOXB13, MYC, MAX, TFCP2L1, HOXB2, ETV6, RUNX1
Column: NIHMS1838959-supplement-3.xlsx-All_autoregulated_TFs-Unnamed_12
Caption: was identified within its assigned SE in the three inducible model systems (Figure S2B; **Table S2**)

Genes (23): ETV4, RUNX2, RUNX1, FOXC2, TFAP2A, HOXB8, HOXB13, DLX1, HOXB2, ALX4, GLI3, TGIF1, SOX9, SMAD3, ELK3, HOXC10, SOX4, HOXA10, FOSL1, HOXD11, HOXC4, DLX2, ZNF217
Column: NIHMS1838959-supplement-3.xlsx-All_autoregulated_TFs-Unnamed_13
Caption: was identified within its assigned SE in the three inducible model systems (Figure S2B; **Table S2**)

Genes (60): HOXA5, PBX1, GLIS1, FLI1, RUNX1, HES1, LHX1, JUN, HOXB6, NFIX, HOXA10, ETS1, HIC1, JUNB, HOXD8, TGIF1, HOXB13, IRF1, ETV6, HOXA11, HOXB2, ZNF217, SOX4, BHLHE40, FOXL1, CREB3L1, GLI2, HIF1A, NR2F2, HOXA9, MEF2D, ZBTB7B, GLIS3, MAX, TCF7L2, MAFK, HOXA2, KLF4, NR3C1, ZIC4, TFAP2A, GLI3, ELK3, MYC, POU2F2, NFE2L1, SMAD3, FOSL2, KLF7, HOXD11, CDC5L, RUNX2, MNT, HOXC4, MEIS2, TEAD1, ERG, RARA, FOSL1, FOXP1
Column: NIHMS1838959-supplement-3.xlsx-All_autoregulated_TFs-Unnamed_15
Caption: was identified within its assigned SE in the three inducible model systems (Figure S2B; **Table S2**)

Genes (16): TGIF1, HOXD11, SMAD3, SOX4, HOXA10, HOXC4, GLI2, RUNX1, FOSL1, ELK3, RUNX2, HOXB2, ZNF217, HOXB13, GLI3, TFAP2A
Column: NIHMS1838959-supplement-3.xlsx-All_autoregulated_TFs-Unnamed_16
Caption: was identified within its assigned SE in the three inducible model systems (Figure S2B; **Table S2**)

Genes (422): IGFN1, HR, PLEKHG1, MAP1B, CLIP3, SNCAIP, FBXO32, BAZ2B, CDK19, MRC2, MALT1, IGSF3, PAX7, COLEC12, OLFML2A, THBS2, MMP2, YPEL2, FGD6, GAP43, SAMD11, HMGA2, SEMA3C, JAKMIP2, NIPBL, ID3, PTGIS, CNN3, TUBA1A, STRA6, COL5A1, TIMP2, ZFP36L1, LAMB1, GOLM2, MYLIP, TPT1, CADM3, UBE2H, HAS2, GPR85, LAMP5, NNMT, GPC4, PLEKHF1, TBC1D5, ROBO1, SCARB2, FADS2, LTBP2, AHR, SLC26A2, MARCKS, PHLDB2, B4GALT5, PLXNC1, PTPRG, NPTX2, RBP1, DKK2, CHP1, CFI, PRICKLE1, HERC3, EPHB4, SFRP4, DEPTOR, DHCR7, TXNIP, LDLR, PPP2R2B, TRAPPC11, EPHA7, EML4, FAM168A, IL1R1, TMEM181, SLC35E2B, IDI1, SQLE, FZD1, CCN2, TRIL, PDE5A, PTPN13, OSBPL10, SKAP2, USP32, SREBF2, BACH2, FBLN1, ACACA, SORT1, PEG10, SLFN5, PDE3A, PDP1, DCHS1, LITAF, SLC25A36, RAB11FIP4, TRIB2, GCOM1, WIF1, ARHGAP5, ATXN1, TGFB2, HDAC9, KMT2E, SC5D, SH3PXD2B, ZNF117, SULF1, STK38, PCDH19, DHCR24, H6PD, ARID5B, CLCN6, PIK3C2A, LMBRD1, IL21R, WFDC2, PKIG, ADAMTS1, TSC22D3, ATP9A, SLIT2, FAXDC2, FDPS, COL3A1, NRCAM, JUNB, UNC5B, PCYT2, TRIM38, HGSNAT, SLC7A8, ABLIM1, MYO5B, CYP51A1, BMF, SESN3, ARRDC3, NRIP1, TMEM97, CHI3L1, LHFPL2, ROR1, MMP11, SCNN1A, TFPI, ADAMTS10, CALD1, SULF2, FABP3, POPDC3, SOCS2, SIPA1L2, ZFAND5, DHRS3, ASNS, WLS, TMEM106B, PCDHGB4, TP53INP2, SLC2A12, EMP2, ERBIN, DIAPH2, PRRX1, TGFB1, ELFN1, VASH2, AUTS2, LIPG, KIRREL1, PCDH7, SULT1A4, ZNF536, SLC4A4, PTPRA, PNRC1, SLCO4C1, LIFR, CNTNAP2, MFAP4, PRKD1, DPYSL3, PCDHA11, BICC1, HTD2, IL6ST, NUCKS1, TXNDC16, ENC1, VAT1, ACSL3, PCDHGC3, TBL1XR1, ELOVL5, MPZL1, CTHRC1, ZNF521, OLFML2B, SOCS3, PROS1, RDH10, LTBP4, SNAI2, BTBD3, NREP, LOX, SEL1L3, HSD17B12, PDGFRB, TSHZ2, GASK1B, FDFT1, SHROOM3, PCSK1, HBP1, KANK4, MAP4K4, RGL1, TMEM135, SOBP, GPC6, HS2ST1, STAT2, KIF1A, HES6, KLHL24, RERE, EPB41, SV2A, ACAT2, SDC4, SREBF1, TAB2, PCDHGB1, MEGF9, PLEKHG2, IFI16, NRP2, FLVCR1, KLF13, PBX1, A2M, CLIP2, PARM1, PNPLA3, CALHM5, AKAP12, BHLHE40, EPHA3, SLC1A3, ILDR2, PCP4, SLC25A23, RHOBTB3, CNR1, MET, HMGCS1, ERG28, PJA2, SNX9, WARS1, EYA4, LBR, RTN1, LGR4, PRR4, PGM2L1, MGP, PI15, GLUL, ARL6IP5, MAP2, LPIN1, TWIST1, MFAP2, DAB1, IGFBP3, EBF1, ANKIB1, SERPING1, AARS1, RARB, SEMA3A, DGKK, RGPD5, PCDHA10, CLIC4, TAPBP, MMP14, RCN1, DCLK1, COL2A1, COL1A2, APCDD1, TP53INP1, FGFR2, HEATR5A, HMGCR, ERCC5, PCDH18, DPYSL2, NEDD9, TMOD1, HMCN1, HIP1, MXRA8, LEPR, PLXDC2, SULT1A3, RAP1B, ABCA1, OSMR, PRUNE2, MYH10, MTUS1, SYTL2, BMP6, KIF3B, BST2, ALDH1A2, COL14A1, HOXB9, RNF144A, VCAN, TENM2, PALLD, SCD, PPFIBP2, ACLY, CYTH3, KRAS, DPYD, LIPA, TUBB2B, SLC44A1, PLCL1, QPRT, PGD, TGM2, GAS1, HIVEP2, HECA, CLDN11, ENPP1, FLRT3, FLRT2, CCNI, ZCCHC14, WBP1L, MVD, PCDHGA2, CDH6, STARD4, FOXC1, ZNF423, TES, AFF2, FAM20C, NUPR1, GPCPD1, NBL1, RBL2, ARHGAP28, PHGDH, GUCY1A2, TNFRSF19, MLLT3, MEIS3, FILIP1L, NEU1, RCAN2, CXCL12, TRIM2, HIPK1, CIC, VASN, VANGL2, TCF12, TGFBI, IDH1, ACSS2, ADAM10, TLL1, LSS, ATF2, ST8SIA4, IL17RD, GJB2, ATP11B, FADS1, CASTOR2, CEMIP2, FRAS1, ZNF503, SKIL, SOX4, SLC38A1, PHACTR3, HDAC5, KIF26B, CCKAR, SCN9A, UBE4B, FASN, KDM5B, POPDC1, GLI3, CRISPLD1, MSMO1, FOXP1, TMT1A, INSIG1, TMEM64, MAFB, DDR2
Column: NIHMS1838959-supplement-4.xlsx-Downregulated-Table_S3_FOXC1_regulated_genes
Caption: genes revealed neuron development and differentiation, extracellular matrix formation, and Ras signaling (Figure 3F; **Table S3**)

Genes (354): AEN, NUDC, TM4SF1, C11orf68, CCT6A, RAN, CDKN1A, PLCH2, COLEC10, ADRM1, ITGA2, POLR3K, P3H2, TUBA1B, BOLA2B, TOMM5, FAT3, TUBA1C, CAVIN1, DEDD2, CAV1, PRELID1, HSPA1A, KIAA1549L, ANXA1, PAICS, CLSPN, BCAR1, CDRT4, COL6A2, CD44, ALDH1A3, TICAM2, TPM3, MACF1, IFIT3, SLCO4A1, GPRC5A, TM2D3, PSMD2, CCN1, MYH9, FHL2, NETO2, DKK1, PPME1, RPS19, CLIC1, COX8A, SMURF2, SCRIB, H2AC7, RUMY1, NOLC1, LMAN2, EP400, JKAMP, CALR, EPHB2, RPN1, HSP90AB1, COTL1, SLC52A2, ATP5F1B, TUBB6, HSPA4, TMTC1, RCC1, VDAC1, TMEM158, HSPH1, DDX47, EFHD2, HMGA1, PLAU, SRRT, NQO1, HSPE1, NF2, SERPINE1, KAT2A, SRSF2, CAPN2, LY6K, GFRA1, TRAP1, COX4I1, MRPS12, TYMS, IER5, MDN1, ST3GAL5, PRKCA, SMG1, TNFRSF12A, CCND3, UBE2S, AHSA1, GAPDH, CDC42EP3, FSTL3, ZNF526, SACK1H, CDK6, MAP1A, MRPL55, EIF5A, LMNA, GREM1, FOSL1, NUCLEOLIN, JAG1, CCND1, POLR2L, UPK3BL2, PSMD8, C1QBP, STK32B, YIF1B, IDH3B, DNAJB1, IGFBP5, NPIPB3, EHD2, ADM, LDHA, GNB3, PUF60, CD55, SYNC, STRAP, CSPG4, NOP58, HEXB, LOXL2, FLG, ASTN2, THY1, HSPD1, MT2A, FAT1, ABCE1, JPT2, PHB1, MIF, JMJD6, SMN2, NOMO1, CYC1, MYLK, B2M, CPA4, SLC2A4RG, SNU13, PFDN1, SMS, TXNRD1, CTPS1, CCT5, PEA15, THBS1, CCT7, EIF6, STIP1, TMEM156, PRKDC, TIPARP, FUS, H2BC12, MAGOH, KCNN4, MYOF, RPL8, HSP90AA1, AGRN, ADARB1, PLXNA4, RANBP1, OXTR, PLEKHA6, MSX1, NES, ENO1, TACC3, HERC2, PLEC, ANXA2, BAK1, HIPK2, USP36, SERPINE2, SERINC2, PCNA, AHNAK2, PSMC3IP, IFIT2, RPL37A, MGST1, GLRX3, TUBB4B, MYBBP1A, BID, HSPG2, UNC5C, NBPF9, QSOX1, MRTO4, AHNAK, TMEM132B, FBN1, PIDD1, RND3, PKMYT1, UMPS, PLXNA2, HAUS7, RAB5IF, FAM43A, HUWE1, NME1, HERC1, DRAP1, NME2, RAB3B, SMAP2, BAG3, SPR, CCDC86, TRPA1, LDHB, ATF3, USB1, AATF, TBC1D3H, CDC20, TPM2, EDARADD, PFN1, ADRB2, TAGLN2, GTF2H5, NUTM2E, PTX3, EMC7, CPOX, NBPF10, PTMA, COL6A1, TYW3, EIF4G1, TUFM, RRM2, NR2F2, STC2, EHD4, F3, DYNC1H1, NOMO3, LGALS1, PPM1G, GDI1, PTPRF, SDC3, EIF5AL1, SOX8, RPS2, OAZ1, IGFBP7, IKBIP, SSB, GALNT2, ABLIM3, EMC1, MAP3K14, MYL6, NEXN, GFPT2, ACTB, KIFC3, CYGB, MBNL1, FST, SRM, CD151, PGAM1, IL7R, DNMBP, CYTL1, NHSL3, DENND3, COX5B, MMP1, DUSP1, RPL27, ATXN10, ZPR1, NT5E, MGLL, PABPC4, IMP3, TRAPPC5, STAC, EBNA1BP2, ZMAT3, FTL, PA2G4, TFPI2, TNFRSF11B, NOP56, UQCC3, CYP1B1, SSR4, GPX1, IRAK1, PNO1, NSUN2, PRSS23, TPI1, PPIB, SNRPB, PKM, PRDX1, IGF2, PLOD1, BIRC5, SORD, HSPA1B, NKX2-5, S100A6, AXL, ARPC5L, CRIM1, PAPPA, DHX37, COL6A3, JPT1, TRNP1, CSMD2, FBL, NHP2, RELN, HNRNPAB, RPS27L, MRPL12, EIF2S1, SH3RF1, LTBP1, TXN, HSPA8, PRMT1, SLC2A1, FKBP4, CFL1, PENK
Column: NIHMS1838959-supplement-4.xlsx-Upregulated-Table_S3_FOXC1_regulated_genes
Caption: genes revealed neuron development and differentiation, extracellular matrix formation, and Ras signaling (Figure 3F; **Table S3**)

Genes (194): COL14A1, VASH2, SLC44A1, SLC4A4, POPDC3, SCARB2, CEMIP2, LAMB1, KANK4, RARB, ALDH1A2, TGM2, B4GALT5, SNX9, EPHA3, ATXN1, PBX1, LTBP2, TBL1XR1, CDH6, RCN1, OSBPL10, PDP1, UBE2H, TMT1A, HERC3, KIRREL1, FGFR2, NUCKS1, ENPP1, ZNF521, TMEM181, GPCPD1, FBXO32, SYTL2, IL17RD, GUCY1A2, PJA2, TWIST1, TNFRSF19, PRRX1, DCLK1, ARID5B, ZFP36L1, ABLIM1, IL1R1, PLCL1, SLC38A1, HIP1, SEMA3C, MET, SESN3, IFI16, TMOD1, RGL1, NREP, DKK2, WIF1, ARHGAP5, NNMT, KLF13, LOX, BMP6, ARL6IP5, FOXC1, MAFB, PPFIBP2, HDAC9, IGFBP3, LDLR, NRCAM, TXNDC16, HMCN1, TENM2, PLXNC1, LIPG, FILIP1L, TSHZ2, NEDD9, DAB1, PDE5A, EPHA7, TGFBI, COLEC12, STARD4, THBS2, ARRDC3, RCAN2, TAB2, RBP1, SNCAIP, LBR, TRIL, PI15, SLC2A12, EBF1, MAP4K4, MYLIP, SLIT2, ENC1, PRKD1, DPYSL3, ERBIN, OLFML2B, PLXDC2, SNAI2, TMEM135, BMF, ADAMTS1, UBE4B, TMEM106B, TCF12, PCDH18, PCDH7, CXCL12, GAP43, SORT1, DEPTOR, VCAN, FLRT2, SLCO4C1, PEG10, SKIL, SULF2, FRAS1, SC5D, ROBO1, PGM2L1, GLI3, AHR, ATP9A, SEMA3A, BTBD3, DDR2, GAS1, SFRP4, HAS2, MYH10, WLS, PKIG, PCP4, RHOBTB3, ID3, CCN2, TRIB2, PTPRG, AFF2, SLFN5, MAP2, FOXP1, SCN9A, FAM168A, PALLD, SEL1L3, MAP1B, CCKAR, ACSL3, CALD1, RERE, NRP2, TGFB2, DHRS3, EML4, ARHGAP28, TRIM2, HECA, ZNF536, LIFR, HIVEP2, TMEM64, FZD1, PAX7, OLFML2A, LEPR, KRAS, MTUS1, TES, AUTS2, SIPA1L2, TFPI, RAP1B, LHFPL2, PLEKHG1, RNF144A, PPP2R2B, SKAP2, PHLDB2, SLC1A3, ILDR2, CNTNAP2, CTHRC1, CRISPLD1, ROR1, BACH2
Column: NIHMS1838959-supplement-4.xlsx-FOXC1-bound_downregulated-Table_S3_FOXC1_regulated_genes
Caption: genes revealed neuron development and differentiation, extracellular matrix formation, and Ras signaling (Figure 3F; **Table S3**)

Genes (86): RELN, LY6K, PAPPA, SMG1, CDK6, SERPINE1, DENND3, CRIM1, RAB3B, COLEC10, MAP3K14, EPHB2, NF2, IFIT2, IER5, CCN1, STK32B, ANXA1, FAT3, PTX3, COL6A3, TMEM132B, TXNRD1, CYP1B1, ADRB2, NOMO3, NT5E, MBNL1, PLEKHA6, FKBP4, RPL37A, FHL2, ATF3, DDX47, DNMBP, F3, MACF1, ATXN10, FST, BAG3, THBS1, CDC42EP3, RUMY1, SMURF2, TAGLN2, TM4SF1, TNFRSF11B, PFDN1, TRNP1, ABLIM3, P3H2, IL7R, HIPK2, CPA4, MT2A, MYOF, CAPN2, IFIT3, TIPARP, BCAR1, PLXNA2, GALNT2, TMTC1, HEXB, NR2F2, TMEM156, FBN1, STAC, PRSS23, ANXA2, ASTN2, NBPF10, LTBP1, PLAU, CAV1, MGLL, CD55, SERPINE2, PRKCA, FAT1, ITGA2, MYLK, RND3, PPIB, UNC5C, TRPA1
Column: NIHMS1838959-supplement-4.xlsx-FOXC1-bound_upregulated-Table_S3_FOXC1_regulated_genes
Caption: genes revealed neuron development and differentiation, extracellular matrix formation, and Ras signaling (Figure 3F; **Table S3**)

Genes (55): PHYHIPL, EIF1AY, PPP2R1B, ETS1, LMX1A, ALDH1A2, SLC35G1, MAT2A, SERP1, MAK16, EGLN3, SEMA3A, HAPLN1, MEST, PKNOX2, MTFR1, TFAP2C, HOXC9, GPRC5A, TNFRSF19, ARF1, FOXD3, LYAR, AMOT, BMPER, DYNC1I1, GADD45A, SOX9, EBNA1BP2, RAB11A, LTV1, PGRMC2, PSMD12, TXNRD1, WNT1, PMAIP1, RAB8B, IFRD1, SEH1L, PCSK9, PAWR, PAK3, HK2, RRAGD, PAX3, SLC16A3, GNG12, GOT1, LPAR6, RCN1, CALM1, CLDN1, IPO5, DUSP5, ZNF593
Column: NIHMS1838959-supplement-6.xlsx-Marker_genes-Unnamed_1
Caption: stage. Marker genes of each cell type accurately distinguished among cell types (Figure S7A; **Table S5**)

Genes (254): PACS1, MYH10, CSE1L, DARS1, NAA15, OSTC, CCT5, POLR1D, LCK, NUCLEOLIN, SGPP2, NMD3, SH3GLB1, DESI1, PNO1, PPFIBP1, RAN, HAT1, ECE2, RARS1, RRP9, ARF6, DDX56, DCUN1D5, ARID3B, MRPS6, MGAT4B, TMED5, SSU72L6, BOP1, SPRED1, CLNS1A, NOC4L, CCT4, PPRC1, SLC16A1, AIMP2, CCT7, TM9SF3, TM9SF2, TRIP13, NUDC, DDX31, APLP2, RGS19, C1QBP, EXOSC7, GNL3, NOP58, IMP4, POLR2H, BUB1, ARPC2, DGAT2, GREB1L, THUMPD1, FKBP1C, ASNS, SSU72L5, SEC13, WDR74, PTBP3, SUB1, EIF3A, NEK6, SSU72L2, PHC2, USP10, CCT3, EIF3I, ADK, DNMT3B, MORF4L2, TMEM126A, MAN1A2, PA2G4, LRRC59, RRP8, EIF6, PPAN, NUP43, FTSJ3, GCNT1, C11orf98, LSM2, SSU72L1, ATIC, ATP1B3, TYMS, SMYD5, GCAT, RBBP7, SLC7A5, EIF5AL1, DENR, UCK2, PPP1R1A, SDAD1, LEF1, RSL1D1, ACLY, DRG2, EMC6, DDX1, CS, LIN28A, GPRC5C, PTBP1, DNAJC2, NOP56, UBE2D3, PFKL, MAPK1IP1L, NAT10, TCF7, HOXB9, MYBBP1A, TMEM37, WDR43, MDN1, GRPEL1, PPP4C, MED21, EEF1AKMT4-ECE2, EIF2B3, TMEM59L, FKBP1A, TOMM40, SNX1, RAC1, POLR3D, FAM81A, WDR77, PYCR3, AFG2A, SERBP1, GMFB, HSPA14, PPAN-P2RY11, DDX21, EIF3E, CITED2, DNTTIP2, EIF3G, SET, XPNPEP1, PPA1, DDX10, GRSF1, GTPBP4, UTP15, HEATR3, CCT6A, MRPL1, RBPMS2, EIF4A3, TMC6, DNAJA2, DUSP12, EPRS1, ANP32B, MSTO1, PAPSS1, ITGA8, PHF13, MAPRE1, PCBP1, RCL1, TUBA1C, EIF3D, EIF3M, ANAPC5, EIF3H, ZYX, TXNL1, SMNDC1, BRI3BP, TXN2, TXNDC5, PSMD7, ZNF706, EIF5, SSU72, GPD2, GORASP2, COPS7A, WDR12, CHST2, EXOSC8, CHST14, PSTK, NIP7, APRT, EIF3B, FAM89A, CPSF2, TSEN54, CRLF1, SSU72L4, ZC3H15, POLR1B, HSPA9, SRP19, SSU72L3, IMPDH1, MTAP, TPD52L1, CTNNBL1, SRM, NOB1, TRNAU1AP, MMD, NIPA2, EMG1, GCSH, EXOSC1, GRWD1, IPO4, ETF1, CD164, SYPL1, MAGOH, CDCA7, MCC, RAE1, LAP3, EIF2S1, HSPA4, EXOSC6, CDV3, OLA1, TEX10, MAPK1, PDF, ALDOA, KCTD10, UCHL3, WDR46, NAA50, EIF5A, GPATCH4, UTP18, MFSD1, TRIM71, KIF20A, TCF12, TCOF1, QTRT1, SETSIP, TOMM70, EEF1E1, DCAF13, SNX5, DKC1
Column: NIHMS1838959-supplement-6.xlsx-Marker_genes-Unnamed_2
Caption: stage. Marker genes of each cell type accurately distinguished among cell types (Figure S7A; **Table S5**)

Genes (116): LAMA5, SPINT2, SMARCD2, SIX1, SRRM4, SPSB4, NPR2, PLK2, GPR20, GALNT18, TUBB3, PHLDB2, TRIM16, NEUROG2, PRDM12, NHLH1, STEAP1, NEUROD1, CA11, CSNK1G1, AMOTL2, PNPT1, CDC40, ELAVL4, FAM110A, NAP1L5, SS18, UPP1, DLL3, CHRNA3, MEIS3, NXN, PCBP4, MREG, AMACR, CYFIP2, SST, LRP12, SKP1, ITGA9, BTBD17, ABCD2, SIX4, POU4F1, NEUROG1, CDC14C, TAGLN3, AFAP1, TIMM50, NR6A1, SH2B2, LY6E, STEAP1B, WASF1, TP53I11, GLIS2, PPP1R14A, TEX30, DLL1, TMSB4Y, COG1, NIN, DUSP4, C1QTNF3, TPM4, SLC43A1, BAIAP2L1, TBC1D9, GSE1, TRIM9, TRIM62, MAGI1, PHF21B, C3orf70, NEUROD4, ELAVL3, FBXL16, CADM3, FSCN1, NKX1-2, MFAP4, EYA2, RAI14, PLCD1, PYGL, FGD4, ARTN, LHPP, CHST1, TSPAN9, COTL1, IFFO2, TAMALIN, CORO1C, PSMA4, HES6, GPRIN1, ART1, LYPLA1, CLDN12, CHRNB4, RCOR2, STEAP2, SBK1, MFNG, PPP1R17, STXBP1, TGFB1I1, PRKAR2A, MYO5B, ISL1, RAPGEF5, C21orf91, PCDH8, PDE2A, KIAA0930
Column: NIHMS1838959-supplement-6.xlsx-Marker_genes-Unnamed_3
Caption: stage. Marker genes of each cell type accurately distinguished among cell types (Figure S7A; **Table S5**)

Genes (95): MOGAT2, FARP1, SDC1, PPID, RUVBL2, DSE, EIF4E3, DUSP9, DCTD, NSUN2, CDC42EP4, CKS1B, PRMT2IP, PDGFRB, OAF, STAMBPL1, ILF2, SNAI1, MRTO4, ISYNA1, ELOVL6, DDX39A, SLC25A4, RAP2C, MYCN, TRAF4, SLC7A6, RBPMS, PRRX2, PLVAP, F2R, FAM162A, TTPA, COL23A1, TIPARP, NET1, ANKRD27, PRRX1, LIN28B, SLC25A5, CSN3, ID1, NME2, EIF4EBP1, KITLG, FOXC1, LRRC58, PHB2, EIF4E, PCDH18, HAUS7, FLRT2, HPRT1, CDH11, PPFIBP2, SLC38A4, CACYBP, GUSB, ACTN1, GPX1, MEIS2, APEX1, VCAM1, GSTO1, CNBP, IMP3, TSEN15, PEG3, DLK1, LGALSL, DIXDC1, MEOX1, CTH, FLI1, DLX5, HSPD1, USP14, GTF2E2, IGFBP4, CCNE1, STC1, EEF1D, TCEAL8, EDNRA, COL9A1, PDXP, SPRING1, BCAT1, TWIST1, UMPS, TMEFF1, PRDM1, FKBP4, BZW2, IL17RD
Column: NIHMS1838959-supplement-6.xlsx-Marker_genes-Unnamed_4
Caption: stage. Marker genes of each cell type accurately distinguished among cell types (Figure S7A; **Table S5**)

Genes (70): PSMG1, HMGN1, NEDD9, NOLC1, BRIX1, MATR3, SHMT1, HSPH1, POLR2E, MRPL12, MRPL36, CCT8, FAM110D, PTGES3, AAAS, RRS1, FUBP3, SRSF6, PRMT3, PSMA7, TRMT6, SLC19A1, ARHGEF26, CD320, GALK1, AHSA1, GLCE, PDHA1, FRZB, CHCHD4, EEF1B2, TIMM9, NMNAT2, DNPH1, DPY30, ZCCHC10, PUS7L, GPSM2, EOGT, RCC1, IGDCC3, HOXB8, SRSF7, ROBO1, NUDT4B, SMTNL2, AATF, METAP2, LRIG1, PPAT, PSAT1, AIF1L, SWAP70, DPY19L1, EIF2B1, PWP1, GSPT1, SRSF2, DR1, RDH10, SYNCRIP, NAA10, NHP2, NUDT4, RRP15, BZW1, DCTPP1, STRAP, ABCE1, CCDC86
Column: NIHMS1838959-supplement-6.xlsx-Marker_genes-Unnamed_5
Caption: stage. Marker genes of each cell type accurately distinguished among cell types (Figure S7A; **Table S5**)

Genes (15): UBL3, TP53, GARS1, PDGFC, MSTN, AMOTL1, TES, NME1, AKAP19, RBMS1, RUVBL1, PRDX6, CDK18, PLCG2, PSMD10
Column: NIHMS1838959-supplement-6.xlsx-Marker_genes-Unnamed_6
Caption: stage. Marker genes of each cell type accurately distinguished among cell types (Figure S7A; **Table S5**)

Genes (101): RAB14, NME4, TPM1, TFAP2B, WDR1, ACTB, CRMP1, PTER, PJA1, ABRACL, CDC42, CCNJL, LIMD2, RBBP4, GNG10, SLBP, CAPRIN1, CSNK1A1, AGPS, UNC5C, PELI1, APIP, PSMC1, WSB1, NR2F1, ACTR3, PBX1, PSMD8, TTC9C, PPP1CA, ACO1, LRRFIP1, TOP2B, CNN2, IMPACT, ARHGAP28, CRABP1, CDC42SE1, FAM107B, NME7, TFAP2A, DUSP22, SMC2, COQ7, COPZ1, DLGAP4, HSD11B2, NUDT7, RIN2, PDLIM7, RBFOX2, PRKRA, KLHL13, PHACTR2, ASB4, APOOL, POMP, DYNC1I2, ADI1, FAM89B, CASD1, PLIN2, GSK3B, RARA, SKIC8, PDLIM1, HIF1A, MTCH2, CASP6, PEG10, NDUFV1, GIPC1, CDYL, CSDE1, CCNB2, ATP5F1C, SUOX, PAIP2, YWHAB, PSMC3, ALX1, FLNB, MAP2K6, CNOT8, ARF4, TMOD3, PABPC1, RCBTB1, TACC3, MTPN, TSC22D1, SH3BGRL, IGF2BP1, TPX2, GTF3C6, GNB1, DSTN, ATP5MC3, RALB, SDCBP, FIGNL1
Column: NIHMS1838959-supplement-6.xlsx-Marker_genes-Unnamed_7
Caption: stage. Marker genes of each cell type accurately distinguished among cell types (Figure S7A; **Table S5**)

Genes (215): TRIL, TMEM98, SLC44A1, LMF2, GRIK3, LMCD1, STRN4, MAP2, C8orf44-SGK3, NUMA1, PGPEP1, EEIG2, RNF157, URGCP, IGF1R, RHOQ, PPM1F, SGK3, PLCB3, SIDT2, NISCH, APC, CDC42BPB, FXR2, VASH1, CHD7, C1QL1, MAP1A, KCNE5, CCND3, UCHL1, BIRC6, NSG1, UBE2G2, HAP1, MYO5A, CARHSP1, ASH1L, SIPA1L1, MAP4K4, CA12, EIF4G1, LMO4, THBD, FAM163A, FRMD4A, CNTROB, ASCL1, LMNB2, YPEL2, CAND2, MEF2D, TMEM201, DDR1, MAP7D1, GAB2, SYT11, WWTR1, CUX1, CDKN1C, DCAF7, EMILIN1, TTYH3, VCP, CCND1, TRIM32, TGFB2, ATP1A1, SLC12A7, FOXO1, PADI2, CLIC1, PCGF1, MSN, CWC22, CAMKV, CENPE, HIPK2, PYGB, PLXNA4, CTHRC1, NFIC, DPYSL3, RET, ALDH1L2, SLC25A12, VAT1L, SH3KBP1, CHST11, ZNF740, UBE2H, PRPF8, HUNK, ASTN1, ACADS, CLIP3, SLIT3, PALM, MAST4, TBX3, IRF6, SOX4, KLHL21, SKIL, NFASC, CHN2, MAP2K1, CADPS2, RTN4, DVL3, FOXK2, FBLN1, OXCT1, ARVCF, GRB10, KIT, RANGAP1, PARP1, S1PR2, ZCCHC24, EHD3, NCOR2, SOX6, SCRIB, CYTH1, FRMPD1, DNAAF9, KIF1B, FAM168A, JARID2, SEMA4C, WRNIP1, PTPRM, ZNF609, BCL7A, IP6K1, PCDHGC3, PIK3R1, ZC3H12C, ETV5, CORO2B, INSR, SMARCC1, TET3, LAPTM5, INPPL1, DCLK2, INSM1, UHRF1, PRMT1, MAN1C1, ZNF488, GANAB, ADAM12, FZD1, TCF3, UBR4, ZMIZ1, FAM168B, BLVRA, TBX20, RBM24, SOX8, MAB21L1, DNMT3A, PXDC1, ESYT1, GAP43, GPC1, SPSB1, BCL11B, KREMEN1, GATA3, CKB, ARHGAP42, WDR6, SMARCA4, PDE5A, CEP170, TLX2, DOCK7, TBX2, SLC25A10, NCAPD2, TRIB2, MYH14, ZNF827, HTR3A, STK32A, GAB1, SSBP4, PRRC2B, CHD4, IGSF3, SDHB, PHOX2B, DBN1, DLX2, PLEKHA5, EFHD2, SCT, LMO1, UCP2, SRPK2, RTN4RL1, NELL2, KNSTRN, S100A16, PACS2, SNX25, SLC25A3, IGFBP3, SLITRK6, JUP, TMEM119
Column: NIHMS1838959-supplement-6.xlsx-Marker_genes-Unnamed_8
Caption: stage. Marker genes of each cell type accurately distinguished among cell types (Figure S7A; **Table S5**)

Genes (215): PDZRN3, GRAMD1A, TRRAP, DAAM2, PXN, DYNC1H1, PKD1, AFAP1L2, MTCH1, DDX17, TMEM132E, GALNT2, PLXNB1, PPP1R18, FIGN, FYN, MOXD1, PRSS12, EGFL8, AKR1A1, PTPN13, PRKAR1A, COL4A2, AHR, PTPRF, DAGLA, ADAMTS5, APC2, ABCA1, MEGF10, TTYH1, SEMA3C, KIF21A, KIAA1549, B4GALT1, LARS2, PARVA, SOX5, LITAF, MEGF9, SDC3, DCLK1, SH3PXD2B, ZDHHC2, KCTD12, PLOD1, TAGLN2, PRRC2C, ADD1, WWP2, MFAP2, DST, LASP1, FLNA, CTNNAL1, FABP7, MGAT3, GDPD5, ERBB3, TLN1, NGFR, KLHL30, RHBDF1, MAP3K1, RHOB, MAP4, ELMO2, ACTN4, GNAS, FRMD8, ANGPTL2, PLXNB3, THSD7A, GTF2I, VCAN, ZNF536, SEC24C, EDNRB, NID2, MIMS2, PLXND1, SLC22A17, MYO18A, SH3PXD2A, PLEC, SLITRK2, SOX10, TCIRG1, METRN, ADAM23, ALCAM, SPTAN1, FILIP1L, LGMN, LAMA4, PHACTR1, PTPRZ1, LRCH3, POSTN, ATRX, TENM3, VCL, ALDH1A3, LHFPL2, ITGB1, AFAP1L1, CELSR2, ANKRD50, CDH6, NREP, NYNRIN, ANXA6, EGFLAM, CTDSP2, BMP1, COL18A1, IGFBP5, TIMP3, PTPRS, GPR17, BCAR3, DAB1, PXDN, RBP1, LIMCH1, SPON1, MICAL3, HIP1, PLS3, RECK, NPR3, FGD5, P4HB, CDH2, OLFML2B, ARHGEF40, STK25, LAMB1, ZNF780A, L1CAM, TSPAN7, TRIP12, NIBAN2, SFRP1, JAG1, PARD3B, SORBS1, MEF2C, TTYH2, CALU, PTOV1, COL20A1, SURF4, DOCK11, VIM, THBS2, WDFY1, MMP15, SHROOM2, NDST3, NEDD4, ATAT1, AGRN, INSC, BCHE, COL5A2, UTRN, SRRM2, NOTCH1, RBM5, SULF2, ZKSCAN1, ABHD4, DNAJC1, DENND5A, COL14A1, NKD2, MMD2, COL4A1, GFRA1, TOM1L2, LIMA1, MCAM, RASA3, ATP10B, NRP1, TSPAN18, LIPA, SCUBE1, RGL1, SERPINE2, CDC42EP1, QKI, GFRA3, COL5A1, MEX3A, MARCKS, NKAIN4, MMP14, HEYL, SORT1, EEIG1, CUEDC2, EEF2, AP3D1, CDH10, ITGA4, FBN2, SORCS1, COL25A1, CTNNB1, NSD1, AKAP12, PREX1, MEGF6
Column: NIHMS1838959-supplement-6.xlsx-Marker_genes-Unnamed_9
Caption: stage. Marker genes of each cell type accurately distinguished among cell types (Figure S7A; **Table S5**)

Paper: PMC9585487 (part 1 of 3)
